Gene lists read by software from the paper's tables and supplementary files (Rummagene). Names were converted to human gene symbols, whatever the organism studied; row order is not kept.

Genes (1332): GNG7 NDUFB3 ADGRE5 SEL1L3 MCRIP2 MTMR4 DSTN RBM8A NSF CYSTM1 DAZAP1 ATP5PF PDCD6 TPX2 JUNB CHCHD2 LRIF1 RAP1B S100A10 PPM1A ZNF37A HSH2D VASP CCT7 TRIP11 PWP1 GAS7 GNL3 COPS9 NDUFS5 CD79B HLA-C YBX1 WDR1 NFKB1 GNG2 RPL7A CD40 TP53BP1 NDUFV2 RPS6 NDUFB8 S100A14 SDCCAG8 MYC STK4 SEC61G BCL2L11 IARS2 PPP1R14B TMEM205 RAB10 PSMB7 EMD ENOPH1 EEF2 H3-3B PLAGL1 CGAS ITSN2 CNTRL PARK7 AMD1 NDRG1 MRPL32 SMC5 RILPL2 SERPINB9 PPDPF ISOC2 PBX4 RPL12 IFITM2 PSMD11 GMFB PNRC1 SELENOK GLRX5 UBC ANP32A SLBP SRSF5 HLA-DQB1 C1QBP DDIT3 H1-2 PAICS TPR MPLKIP ARHGAP25 CAP1 ACTG1 AASDHPPT UBE2D2 RAMAC TRAF1 SIRT1 PEBP1 SNF8 HOPX RPS28 RUBCN PHKB CCDC25 ANTKMT KTN1 SRM BASP1 RNF13 TSPO IZUMO4 MDFIC USP15 ZNF331 FAM107B HMGB2 RGS10 PPP4R3A ATP5F1C ANXA1 GLTP NIBAN1 ARAP2 MACF1 MT-ATP6 NSD3 TGFB1 SUB1 SPTSSA CALR DAAM1 CALM3 CD69 TXLNA IFI30 MAP3K1 SLC1A5 RICTOR MIIP IARS1 CREM PRDX6 GET3 B2M DAD1 TMEM243 RPS3A NDUFA1 NGLY1 BRK1 SMAD3 MOB1A NT5C3A TCF4 MFSD2A DAP3 EIF4A1 METAP2 IRF8 TXLNG GPR65 DSG3 UQCR10 LRRFIP2 UBXN4 ADIPOR1 MAP4 GPATCH4 CLDND1 SRA1 CASP4 KDM5A UQCR11 CHLSN ABHD3 DOCK8 CHD1 RPS4X NRBF2 AGO2 DUSP4 BCAT1 PARVG RORA RAB2A ITM2C TUBA1A NOAZFP CDKN2A CD274 PHACTR4 LDAF1 TUBB2A SKIL SNX8 YPEL5 SBDS NDUFB7 PRKX EED MYL6 MRPL15 NCOR2 CCSER2 MAP4K4 SELENOT TXNIP SMARCC2 MBNL2 PSMD7 ECHS1 MOB4 NUDCD2 CD70 COX6B1 RIC3 CD53 PCMTD1 TMEM38B MRPL44 SRSF9 PSAP RBIS SLC43A3 CRIP1 MRPS7 IST1 RBM26 RRP15 AREG LARP4 CHD2 LCP1 ZFP36L1 COPA PGAM1 CNIH1 FOSB HCST AHSA1 PFKP TTF2 ATP5MC1 AQP3 GSTP1 DDT CYRIA CNOT6L RALA IER5 POMP PSMB9 SDF4 TRA2B TNFRSF14 NUCLEOLIN MBP CD86 NDUFA11 SOX5 FXYD3 NDUFS6 LGALS7B CSNK1G3 HSPA4 GPATCH2L HLA-DRA SMCHD1 NDE1 SYNCRIP RPF2 EIF5 MAP1LC3B XAF1 CD63 NCBP3 MAML2 FCRL3 CDK2AP2 TNFAIP3 HSPH1 CHMP4B SOD2 IGFLR1 DST ILF2 IRF4 LSS SEC11C HBP1 PNO1 DYNLL1 HDGF ISCA1 RASGEF1B MS4A1 NELFCD SERPINB1 SNAP23 MYO1G MRPS26 PAK1IP1 PRNP PSMC1 PIM3 TRA2A UBE2K ZFAND2A SUZ12 MICOS13 TOMM20 CEBPG LYST TSPAN33 TPI1 PTMA RGS19 PSME2 ARIH1 RPLP0 RBX1 NAA10 SNU13 CCR7 LY6E EZR PPA1 DOCK10 CYCS PSMD4 HNRNPU SP110 B3GNT2 ADH5 SET C9orf78 PRDX5 BST2 INTS10 ZNF593 GTF2B POLR1D HSP90AA1 UGCG SCO1 PDCD5 IFITM3 RSBN1L ODC1 DNAJC7 LY9 BRD2 JADE2 DDX24 ST8SIA4 IRF1 NAA25 KPNB1 SSBP1 TOB2 RPL35A BID MTCH1 EEF1B2 PHLDA2 SSR4 HNRNPR TMSB4X RUFY3 BRIX1 LACTB SARAF GPX4 RAC2 CSNK2A1 GRINA LARP1 GALNT1 MRPS12 TVP23A LSM8 JUND ATP5MC3 ANXA2 JUN GLRX3 INSIG1 MANF EIF5B CIITA SINHCAF NAXE EZH2 GCLM HTATIP2 SNRPB HNRNPA2B1 IMPDH2 EMP2 CACYBP JMJD1C ERH SLC5A3 STAT5A TMSB10 NUP42 FAM241A ITPA BSG THRAP3 MACC1 ORMDL1 DEDD2 MT-ND4 CD84 SLC16A1 GPNMB LYPD3 RAB8B PELP1 GOLGA7 EIF4G1 GMDS SAV1 B4GALT1 ID2 RUBCNL RAB29 IFI27 SIPA1L1 LY6D MEAF6 TNFRSF13B CTNNA1 SWAP70 RPL10A MFSD12 DSP RAD23B IFRD2 CREBRF LUC7L3 ATP5MJ CCDC50 UBR4 YWHAZ SPCS1 ZBTB38 MRPL14 SELENOS BCL2L1 IBTK TRIM38 RPS21 CD80 CTSH KPNA2 PSMD2 RAN VIM CMTM6 BMS1 EAF2 IFI6 ZCCHC10 TAGAP RPL8 UQCRH POLR2H CD82 TMEM134 DDX46 ATP2A2 RAD23A ACBD3 ZPR1 TTC39C ETV6 RPL4 XBP1 RTN3 ISG15 HNRNPA3 PKM NHP2 COX4I1 REL CDK4 PSMB6 MX1 PRRC2C CEP57 SIRPA RAB11FIP1 NME1 BTG3 COX6C NDUFAB1 MIMS1 NDUFB10 GNG5 MRPL18 IL10RA PA2G4 STIP1 CCDC82 TPT1 FOSL2 CMSS1 ANXA7 PYCARD BANK1 LAMTOR2 HLA-DRB5 UBB PDCD4 S100A16 EIF1AX RPL14 HSPA5 EIF3A RNF19A FARSA TCTN3 ESF1 ATXN1 PSMD1 DDX18 DIMT1 NICOL1 OLA1 GABARAP RALBP1 FABP5 ADSS2 ATP5MF MAPK1IP1L RNF115 RASSF3 SF1 EMC3 LPXN N4BP2L2 PERP CHORDC1 NME2 PBDC1 RAC1 PAIP1 UTRN EEF1A1 CIAO2B CANX RPS5 ARLN RPSA MYO5A RPS26 ZC3H15 NCF1 TUBA1C TMED9 IER3 RALY WDR3 SKP1 LYAR SEC11A CPNE3 LTA SCAF11 NUTF2 TIPARP FUT8 IDI1 CAST HLA-E HSPA6 GABARAPL2 METRNL KPNA3 TACSTD2 MYL12B ADAM28 SPTBN1 UBE2V2 FOS RPLP1 NOL7 PRP4K RSL1D1 KRTCAP2 IL6 COMT DNAJB1 ZEB2 CKS2 SDAD1 RAB7A ATF7IP WDR43 POLD2 PPP1R18 EIF4A2 ELOF1 UBE2B FTL MIF IRF2 PRRC2B OST4 RUNX3 UPF2 RPS18 ROMO1 IL21R SRSF3 NEMF RHOB HRAS UBE2L3 TNFSF9 ZFP36 RND3 TKT ARHGDIB RNF34 LSM5 PSMB8 LSP1 TIMM13 CCNL1 ATP1B3 TMEM147 CCT4 NUPR1 EMP3 M6PR TAF1D RNASEK METTL8 SNX9 SAT1 IL2RA NAP1L1 ZFR MBOAT7 FKBP4 SERF2 TMA7 SLC38A2 CD22 PHB1 CXXC5 CD83 ACAP1 BZW2 GADD45B SLC15A4 FNTA PMAIP1 IFRD1 MT-ND5 VEGFA SAR1B RPAP2 COX7A2L ZBTB32 RIN3 NEK6 SLC3A2 SLC25A33 RGS2 RPL6 RSRC2 ZC3HAV1 TRAPPC10 SEC61B PFN1 MEF2D HLA-DQA1 TICAM1 VEGFB DBI TRAM1 RPL13 SPAG9 CDKN1A G3BP2 EBNA1BP2 WDR46 EHD4 GLRX PAXIP1 KRT5 PXK HNRNPAB CEBPB UTP6 NDUFS8 HINT1 TMEM156 PSMB2 DNAJA4 PLIN2 CLDN4 LDHA ERBIN TALDO1 SNRPD3 NIN DRAP1 HVCN1 GLOD4 ZCCHC17 JOSD1 FAM174C LAMP1 CEMIP2 ABHD5 NOM1 TMA16 ATP2B1 SDF2L1 PHAX RTCB NOP14 TLE5 SRRT LAP3 GPR137B EXOSC7 PAK2 DDX21 NDUFB11 HNRNPDL MAT2A TNFAIP8 COX7B NR4A1 MBD2 RPS8 WDR36 SPRING1 CLTA ATP8B4 TOP1 IFI44L FNBP1 ENO1 PKP1 HLA-DRB1 ATF4 DESI1 HLA-DQA2 ENOSF1 MT-CO2 KMT2A NUFIP2 COX8A PRDX1 TRIM26 DENND4C SFI1 EIF3B HDIP1 MANBA EFNA1 BRI3 PRPF40A BCL2 ARID5B MT-ND3 DNAJA2 NR4A2 DLGAP4 RPL31 RASSF1 MRPS10 GLS FOXP1 EMP1 CMTM7 MT2A BAG1 KLF3 FMNL1 PDCD2 THAP12 RPS20 CXCR5 LAT2 FCHSD2 MCL1 YBX3 BCL2A1 SERBP1 NFATC2 EMB LGALS1 LRCH3 RESF1 MZB1 HIBCH HES4 MRTO4 RBM39 TMEM258 RNF4 RIPK2 BATF MARCKS CLIC1 ST13 TNIP1 HBEGF PTGES3 GRPEL1 RIPOR2 TPRKB ZNF706 STARD7 FXR1 SRPK1 KMT2E NR3C1 RFTN1 S100A4 WNK1 JPT1 RIF1 RNF121 COX7A2 NOB1 LPCAT1 EBF1 HSPA1A SRGN NDUFAF8 KDELR2 TCF7 ERICH1 UBE2V1 FBL DEGS1 JUP ZC3H8 SERTAD1 RO60 NDUFAF4 ISG20 ARPC5 NOLC1 GLRX2 KRT14 RBM25 LY75 SFPQ SYTL3 THAP2 RAB9A CDC37 ANKRD37 OXSR1 PDE7A ATP6V1F IL4R IFI44 MTSS1 CEP170 GADD45GIP1 MTR RPL5 COX7C EPS15L1 IRAG2 CYLD MLF2 MCCC2 TRAPPC2L RTN4 SECISBP2 OSER1 CERT1 TBCA ZFP36L2 PNRC2 EIF2AK3 ATP5MC2 UBA2 SBNO1 TMEM141 FNIP1 GNPTAB TEX9 NOP56 KRAS NUCKS1 LSM1 NAA20 ECE1 CSTB SNX2 SFN ANKRD11 MED13 TSPYL2 PTEN TRIP10 STOML2 KRT17 PGLS SMAP2 LPIN1 PNP RPS12 GSPT1 EEA1 SRRM2 ARL4A PCNX4 PTPN11 FYTTD1 CELF2 RPL3 EIF1 MT-CO3 PSMA2 SSR3 NPM1 SOD1 PLEKHG1 BAG3 UBE2L6 HSPB1 SSRP1 RPL9 SLC6A6 AFDN TSG101 TGIF1 SNRPD1 KLF4 ACTN4 LONRF1 PAWR ARPC1B XRCC5 HMGA1 RACK1 TMEM50A EIF6 SYNGR2 NINJ1 BCAS2 RPL36AL LARS1 CD55 VDAC1 IFI35 NOP10 CYBA TIMM8B CXCR4 CLTB DNAJA1 WSB1 TAF7 SREK1IP1 TFRC TFEC EEF1G COX5A ARID3A NECAP2 HSPA8 MT-ND1 ACTB PDIA6 JTB SLC35B2 TANK MYH9 UQCRC1 SH3BP5 BAX RPA3 TOB1 SGTB PPM1G PSMA1 MRPL20 EBI3 SRPK2 PHACTR1 TLE4 ZNF260 CCT5 GRN RANBP1 RHOH LDHB PSMA7 ANKRD36C TRABD ACTR2 SUPT16H MT-CO1 NAA15 MT1X PIP4K2A UBE2D3 SERPINB5 ELOVL5 CUTA HLA-A PUM3 HMGN3 IFI27L2 MZT2B NDUFAF3 SPTAN1 PPP1R2 STAT5B PFDN2 EXOSC3 RPS2 SLC38A1 NEDD8 SRSF2 DDIT4 TNFRSF13C MRPL36 DCTPP1 TXNL1 CD44 MT-ND2 MT-CYB AKAP11 LYPLA2 CSNK1A1 DDX3X RPS6KB2 DCUN1D1 BLVRB EIF4H RHEB APOE PAG1 EIF3J KRT10 RDX RPS16 MGLL FNBP4 RAPGEF1 HNRNPUL1 EGR3 DDOST NDUFS4 CD58 DKC1 ZNRD2 STK17A TOMM40 GTF3C6 SMS SQSTM1 CD9 TXNDC17 ATF5 RANGAP1 SNRPE CD81 MIDN SSB SLC75A1 DUSP1 LGALS7 TXN SNX11 STK17B KRT16 PRDX4 DNAJB4 CD2BP2 GTF2A2 ATP5MG GALNT2 DMKN RABAC1 S100A11 GLA GYPC USO1 ITGA4 IKZF3 PPM1K NIFK GEN1 RAB3GAP2 SRSF7 CTSZ PAX5 FOSL1 VAMP2 CCND1 NUDC PSMD8 MICAL3 DNAJC21 CTSD MRPL57 STAT3 RBM17 AZIN1 CFL1 AP1S3 CAPRIN1 SAMSN1 PRMT1 ARID4B NPTN DHX33 HSPA1B CTSC ATP1A1 DENND2C APRT NXF1 MCOLN2 DDHD1 MRPL21 HSP90AB1 ZDHHC5 KRT1 ORAI1 TUBB4B ETF1 GADD45A YWHAH CALM1 COX5B USPL1 ELF1 SLC2A3 TNFRSF1B UQCRFS1 EIF4A3 TOMM34 ZNF770 PTPN6 MALT1 RGCC COPRS MRPL54 GUK1 RALGPS2 DYNLT1 TFAM GNAI3 MOB1B SURF4 VMP1 RPL7 CHD8 CBX5 ZFAND5 PER2 KLF6 OPTN ANXA6 IER2 EIF2S1 RAD21 ITM2B ANXA11 NIP7 EGR1 CDK6 COTL1 JAK1 CYTH1 IWS1 EIF3M FBXW7 PSMD13 TFEB ENPP4 RHOG NPLOC4 BACH2 TNFRSF18 GMFG GTF3A GSR PTPN1 GPSM3 DENR DNAJB6 ZBTB7A DSG1 YTHDF2 CASP3 REXO2 TRAPPC4 MT-ND4L ETS2 RBM3 KDM4B ARPC3 LAMTOR5 ARPC2 SNX3 BEX2 SPINT2 HNRNPH1 FAS PPIA HSPE1 ATF3 UBE2A RNF213 TUBA4A NDUFC2 ACSL4 U2SURP CDYL ITFG1 CBX1 PDHA1 RPS15A ISCA2 EPRS1 EIF5A HSPD1 CHMP1B MORF4L2 RAB4A PDAP1 AP2S1 DDX54 SON NCKAP1L CD27 JCHAIN SRP19 CEBPZ EIF2AK2 ARID5A GAPDH TRMT10C TRAF4 PTPRC SLAMF7 TCP1 CCM2 SRI KLF5 GRIPAP1 OSBP CLIC4 RAP2B PPP1R15A CDC42EP3 NEU1 LGALS3 HERPUD1 NFKBIE CD37 WIPI2 DUSP2 COXFA4 ZNF107 HM13 MICOS10 UQCRQ PARP14 SPIB MIER1 ATP5F1E CHCHD7 CLK1 CFLAR TASOR S100A2 SLC7A5 CCDC12 IFITM1 SF3A3 PTMS SEC14L1 CPEB4 LDLRAD4 CEBPD NFKB2 RNPS1 CLIP1 CENPC FLNA ASAH1 ACOT9 SEM1 PRDX2 LIMS1 NUDT4 COX6A1 MAFF C14orf119 H2AZ1 OFD1 RNASET2 CHMP1A UFL1 CLEC2D RRP9 DSC3 NOP16 ARPP19 NCOA7 GRSF1 ATP6V0B GPBP1 PREX1 TMEM123 NFIC ATP6V0E1 FTH1 KDM6B JMJD6 SUN1 TXNRD1
Column: 41467_2022_35209_MOESM13_ESM.xlsx-epidermis-Unnamed_7
Caption: expression of CD38, IGHG4, and IGHG142 (Fig. 6c, d, h, i and Supplementary Data **10**)  Supplementary Data 10

Genes (1569): MT2A GNG5 POU2F2 MT-ND2 ZFP36L1 B4GALT1 ABCE1 IRF4 SQSTM1 BBX BLOC1S1 KPNB1 RPL9 MRPL36 SMS MSI2 MDFIC RAD9A RPA3 UBE2G2 GSTO1 KBTBD8 DCD PCNP TUBB SNAP23 ARL6IP5 PPP1R18 RPS5 HLA-DMA STX11 CCNL1 MAP1LC3B CRIP1 ANXA11 RABAC1 TNF BAX EIF3A SLC1A5 FCER1G ATRX SGK1 BUD31 RPS8 ZPR1 RAB3GAP2 IFI27L1 CTNNB1 CCT7 GTPBP4 TXNIP IFI27L2 TRAM1 CWF19L2 SUGT1 SLAMF7 YDJC SDCBP MBNL2 RSL1D1 PWP1 ARPC2 TXNL4A CLIC1 PDCD4 AK6 BPTF TFAM SNRPD2 SAMD9L MBP LGALS1 PLCG2 ARF6 LMAN1 HSPA5 APRT ZRANB2 GART HSPA1A PLSCR1 GSPT1 RPL27A GCC2 CHD2 PSMA5 TENT5C TERF2IP HAPSTR1 C17orf67 HNRNPF CCPG1 BAZ1A USP10 BASP1 FNDC3A PLEK PSMA2 OTUD4 BLNK SLC1A4 CYBA RPLP0 TRIM38 TES CREM PABPC4 MT-CO3 EGR1 CYCS CCT2 PPP1R15B WDR46 P4HB CALR MIF SP100 EIF2AK4 POMP SWAP70 CD99 LAPTM4A PELI1 FLNA MAN1A1 BTG1 COA4 SPCS3 SPATS2 GNAI2 SS18L2 RPS27 GLIPR1 CAST RAC1 YWHAB IER5 LAMTOR4 PSMA4 EIF4A1 SNRPG HBP1 RPLP2 HSPE1 PNISR RSL24D1 HNRNPA3 DDT H3-3A RASGRP1 RABGAP1L SRRM1 RPL24 SPI1 ERP29 DNAJA1 IFI35 CCT8 CEBPZ STK17A SERPINH1 MYDGF CYC1 EIF3D NOL7 DDX21 AP1S3 CLTA RAP1A EIF2S1 ELOVL5 CCDC59 UBALD2 PPIB THOC2 PRDM2 CTSC TOMM5 MAP2K3 NOLC1 ZBTB32 RBM26 CIAO2B MTCH1 ANKRD44 USP34 MARCKS M6PR MRPL17 RAB30 ELF1 CAPZA2 DARS1 SEC11C CTSB PPP4C UBA52 YWHAH RPS12 HPRT1 LAMTOR5 TIMP1 IER2 TOMM40 SOD1 SEC61B RAD21 SELENOS SFPQ UBE2I MEF2C ICAM1 HUWE1 RPS7 SNRPB SNN CD53 CDC42SE2 RPL32 HNRNPH3 PSMD11 CPNE3 HMGB2 GADD45B TLE5 ZBTB38 TALDO1 FXR1 BTG2 APLP2 RANBP1 TXNDC5 NT5C3A COTL1 RPSA XRCC6 OAZ1 ICAM3 SRM SSB RPS28 TNFSF10 MANEA RPLP1 SRSF2 ZC3H8 CREB1 COX6B1 ATP6V0E1 MYL12A RPS14 GTF3C6 LMNA ARGLU1 DCAF13 SERPINB1 HLA-DPA1 MACROH2A1 IER5L ARPP19 RGS1 RALGPS2 BRI3 CAPRIN1 LIMS1 WDR74 JUN RPS27L IL2RA HNRNPU PGK1 GUK1 IKZF3 TXLNG TNFRSF13B SRSF10 H2AC6 SKP1 NKTR ARID1B CCT6A IFITM2 RHEBL1 TECR PHF3 JUND PHB2 MTMR4 TRIM26 ATP6V1F B2M SAMSN1 SIPA1L1 DDX17 DDX18 MTHFD2 MBD4 PCGF5 H1-10 YWHAE APPL1 RAB1A RACK1 NDUFA3 BST2 TTC3 GNB2 TRIB1 SYNE2 SLBP COX4I1 CD44 ATOX1 ANKRD11 SEL1L CDKN1A TMSB4X TMEM259 REL CST3 CMTM6 COQ10B ZNF331 PSME2 TRAF3 ANKRD28 NDUFAB1 HSPH1 SYNGR2 SRRM2 SMARCA5 PTMA ALG5 TMEM238 RPL18 SESN3 LYZ ARPC5L SEC11A G3BP1 SEC14L1 TASOR2 C19orf53 DBI BHLHE41 EZR RAP1B NOP58 UTRN LSM7 TOB2 NKRF RBMX NOP14 CIITA EEF1D TNFAIP8 SSU72 RPS6 ODC1 PCSK7 ATP6V0A1 RPS13 SNX8 ICAM2 MCRIP2 SAT1 IRF2BP2 RAB7A TCEA1 RPL23 CLEC2B ACBD3 SLTM NCBP2 UBXN1 IFITM3 HECA NIN SP110 SRSF3 EML4 MZB1 TSPO TACC1 RNF213 NDUFAF8 LAG3 DAPP1 OSTC FOXP1 LCP1 IRF1 BRD2 ARPC3 GNA13 FCHSD2 SSR4 ST8SIA4 SSR3 MRPL14 TMEM156 RBM3 ECI1 MYC SRPK1 JMJD1C PSMC4 KMT2A AHNAK CHD1 TUBA1A AHR CCND2 SINHCAF HERPUD1 PRRC2C RESF1 PPIF NR4A2 APOBEC3G EIF3B PCM1 BRIX1 PA2G4 CD37 BATF RPS17 TRA2A CD27 H2AZ1 NASP KLF10 RASSF1 BTN2A2 ZBTB20 AZIN1 MFAP1 RPL35 PIKFYVE GMFG OTUD1 HLA-DMB DIAPH1 LDHB UBB KDM6B PSMD4 IVNS1ABP MT-ATP6 EEF2 ARSA CAPZA1 CHST2 DERL3 TMPO LAPTM5 RPL13 APEX1 PRDX1 INSIG1 MTPN RNF126 HERC5 GALNT2 XAF1 SRGN SLC3A2 PRELID3B NDE1 ACP1 DGKD RRAS2 PSMD7 PLAUR TSPYL2 TMSB10 CLEC2D CD83 ITGB1 DYNLL1 ORMDL1 CEP350 TRAF1 PSMA3 HLA-DQB1 MED13 RBM25 ANKRD33B YWHAZ SERTAD1 GRPEL1 IFRD2 UQCRH PLEKHF2 IFI30 ARIH1 CASP3 CD80 RPL7A ITM2B GRN SYNCRIP CYSTM1 LNPEP ZNFX1 RAB21 RPL19 ANKRD13A SF3B1 COX7B MCL1 STARD7 LDLRAD4 GHITM GTF3A EIF3J ANXA5 RAB11FIP1 XRN2 DRAP1 BHLHE40 PLEKHO1 ABHD3 JCHAIN TIMM10 SRSF11 RGS2 NSD3 IFI44L LITAF PAPOLA TGOLN2 ZEB2 GADD45GIP1 DNAJB6 TAGAP HSPB1 IL2RG SLC5A3 MDM4 SNRPD3 TMEM59 EIF4A3 NFKBIA RBM33 TNFRSF1B NFE2L1 EIF5A CSTB PSMD13 TMED10 APOL6 HINT1 RPL26 PRMT1 MS4A1 GSTK1 HSP90AA1 MTSS1 PDIA6 HMGN2 COX8A JUNB RAB8B TLN1 TUBA1B SEM1 RPS3A SPTBN1 HMCES MORC3 CSRNP1 SNRPA1 PSMB2 RAC2 RPL22L1 EID1 TMEM243 RASGEF1B UBE2J1 ZNF326 CLPTM1L TNFRSF13C CD38 PMAIP1 HLA-A DUSP5 NIFK NUDC CALM2 MAGOH MT-CO1 MEF2A HDLBP EVL NDUFAF4 PRNP ZFAND2A OS9 S100A11 LLPH DYNC1H1 RPL23A TNFAIP3 SH3BGRL3 ANP32A NPM1 UBE2L3 UBE2A EIF2AK3 AIM2 TAGLN2 CD79B RAN BCL2A1 ATF7IP GPX4 LYN PSMB4 SARAF CFL1 IFIT1 MAP4K4 ASH1L TAOK3 PFDN2 IFIT3 CHMP5 POLR2L RPS15 SBDS SPCS1 NDUFS6 ZMAT2 PDE7A WSB1 WNK1 GNG2 OTULIN HMGN1 NHP2 TNFSF9 RPS4X CNN2 IKZF1 STX4 ST13 GLCCI1 ERGIC3 CORO1A FNBP1 PRKD3 LARS1 CCT3 PPIA ITGA4 ATF5 RPN2 RAD23B BUD23 SRSF5 SCAF11 KLF6 OSER1 RPL21 PIM3 BSG LMBRD1 ADA2 TPT1 DNAJB9 GAPDH RPL30 LSM14A MRPL44 USP18 CPEB4 CIRSR RPL5 SLAMF1 SNRPD1 PSMA1 IFITM1 NARS1 IFI6 SOD2 RPL31 PDAP1 DNAJB1 CTSD SUB1 FAS CD22 MACF1 RPL7 ARL4A MYO1C ZFAND6 HDGF AFTPH DENND4A ATP5F1E TUSC2 RPL14 VAMP2 EIF1AX PTMS CD74 NT5C CD63 AHSA1 MT-CYB CXCR4 SELL SELENOH HLA-DQA2 EMC7 PABPN1 SIL1 MEI1 GPR65 LTB IER3 CCDC167 ACTG1 HSP90B1 ATP5PD RRBP1 METRNL ZNRD2 SRFBP1 GPSM3 ARF4 HCLS1 NOP53 LARP1B CCDC88A PAK2 PARP1 RPS27A SPCS2 TPM4 RPS16 TARS1 JTB FNDC3B SUPT16H ST6GAL1 HIKESHI PUM3 NAMPT MAFG HIBCH CELF2 PDIA4 CNOT4 EBF1 FUS BIRC3 SELENOW C3orf38 CREB3L2 TYROBP CDKN1B ATP5F1B NR4A1 PEBP1 EPSTI1 UBE2B CKS2 DDAH2 TIFA RPS23 TMEM50A CCDC69 ZC3HAV1 ST6GALNAC4 EIF2S2 COL1A1 ANXA2 PSMB9 ELOA YBX3 BCAS2 SNX3 NFKBIE VDAC2 CIMAP1B MKNK2 HSPA6 EPRS1 NINJ1 RGS10 PJA2 MORF4L2 ERLEC1 PHF20 CDKN2D HCST HMGA1 ARHGDIA PHF6 SSBP1 PRKX TAMALIN GNL3 RPL35A NOB1 HLA-DQA1 SETX LSM2 CCT4 NUCB2 STIP1 DNTTIP2 MRPL18 CNOT1 UBE2M METTL8 RPS26 VIM BID FGFR1OP2 SERBP1 CYSLTR1 IFNGR2 ZFAND5 MRPL20 ELL2 CENPC PDCD2 DNAJC1 ATP5MK ANKRD37 SET FAM3C BOD1L1 PKM AP1S2 YPEL3 ATM DUSP2 PGAM1 EIF5B HNRNPDL ITSN2 ERN1 RPA2 ESF1 ATP1A1 PLEKHG1 ARL4C RPL10 TUBB4B IK RGCC ERH RUBCNL BANF1 FBL CSNK1A1 TFEC RAB29 UNC93B1 MGST3 ENO1 N4BP2L2 TUBA4A IMP3 PDCD6 EIF2AK2 MOB1A TMEM258 PNO1 LMAN2 KRTCAP2 RPL36AL UBE2N PICALM MT-ND4 RPS29 UBE2D3 ZFP36L2 HLA-B ARPC5 MAP3K2 TNIP1 CGAS ARID5A BZW2 WDR43 MYL12B HM13 SRSF7 EIF3M BAG3 GRK3 POLR2K EIF4B DDX46 UBE2H SNRPF ZC3H15 HNRNPR NGLY1 COBLL1 CAPZB DDX3X BIRC6 COX7C MYL6 RTRAF TAF9 VPS13C MLEC COX6A1 LAT2 STAT5A TUBA1C RFTN1 RPS24 CHD4 CEBPB MORF4L1 CXCL8 PTPRC NEU1 NDUFB7 CDC42EP3 HINT2 LY6E FKBP2 MRPL32 EIF5 HSPA8 SEC24A PRDX6 DNAJA4 PGM3 SLC75A1 TGIF1 ZFC3H1 LPXN PLAC8 KDM5A GLRX IRF8 HLA-DPB1 PPDPF KLF2 RERE RAB5C SAP18 STK17B RPN1 UBA2 PFN1 PPM1K PFDN6 TEX9 APOE ORAI1 KRAS DAZAP2 CPNE1 KMT2E TMC6 LPCAT1 ZNF394 PIK3CA BDP1 FKBP11 ZC3H12A ANP32E GLUL GTF2I TUFM KCNN4 AFF4 ARHGAP25 CIRBP PSMC5 NUCB1 TP53INP1 TPST2 IRF7 FGL2 SUPT5H CD24 SAR1B EMP3 INTS6 PABPC1 RNASET2 CD81 PHACTR1 CYLD NAA50 GNG7 CDC123 EEF1A1 DKC1 LRRFIP1 EIF3K POU2AF1 EHMT1 SPIB GNL1 VASP SYF2 ATF3 C1orf52 RBX1 TXNRD1 ADGRE5 HLA-DRA TAF7 POLE3 AKAP9 H1-4 MRPS12 PRR13 ZNF706 ADAM28 S100A4 GPATCH4 PEA15 DNAJA2 CTSH PPM1G PRXL2C BRAF NUCLEOLIN NFKB1 PAWR TIMM13 RUBCN TYMP ACAP1 HYI CAPG RPL15 KANSL1 PSMD8 MYCBP2 AMD1 STX7 CNBP FERMT3 RPL34 ARFGAP3 PAICS HNRNPAB EIF1B BANK1 RPL37 RPL4 PLEKHB2 ANXA7 PPP1R12A NFKBID TOMM20 ARHGAP15 MIS18BP1 HSPA1B TKT ARL6IP1 CNOT6L LYST EIF3E TMEM123 COX7A2 UPF2 FABP5 DDX39A DRAM2 CDK6 RTN4 RRP1 CYRIA NAP1L4 NCF1 HMOX1 LAP3 RAD23A C11orf58 DNAJC8 STAP1 IFI27 VPS13A CFLAR CNIH1 NRBF2 PPP1R2 EIF4G2 TRAM2 NFKB2 RBM39 UQCRFS1 EEF1B2 EIF4G1 HSP90AB1 PSAP ILF2 MRTO4 HLA-DRB5 NME1 LUC7L3 ATOSA EMC6 PSMA7 IPO7 SNU13 SRPRB DEDD2 CD68 MX2 UVRAG PDK1 USP16 LIMD2 FBXW7 HLA-E DEK CFD ID2 RPS3 FOSL2 NDUFB8 PTPN1 TXNDC11 CANX HLA-DRB1 RPS10 NDUFB1 ISG15 FTL ITM2C SEC61A1 TOMM22 DCN SPAG9 RBM8A ZBTB24 CHMP4B SMC5 MANF SUMO2 ISCU SH3KBP1 SLU7 PDCD5 ISG20 EIF3I HSPA4 GGA2 ANAPC16 SIAH2 SMIM14 NECAP2 NIP7 DMXL1 ARID5B NUDT4 TMEM154 FTH1 NXT1 CELF1 TXNL1 LSP1 NOP56 CCT5 ARL8B BCL11A NFE2L2 USP12 TNFRSF17 RPL29 TRIM22 UBE2S KDM4B SNX9 RUNX3 MRPS7 CYTH1 FCGR2A RIPOR2 AP2S1 SOCS3 RNPS1 MX1 CD52 SLC44A1 IQGAP1 SF3B6 HNRNPC LGALS3 MRPS34 UBR4 HNRNPH1 YY1 PPP3CA VDAC1 FCGRT PLIN2 RICTOR MAPKAPK2 MT-ND5 TLE4 ZCCHC10 ZCCHC7 TNRC6B UBC RPS11 AKIRIN1 MPHOSPH8 RHOA JSRP1 CTSS LPIN1 IGLL5 PSMB6 NCOR1 CDK2AP2 PRDX4 PECAM1 NUTF2 TRA2B RAB10 STAG2 ZFP36 PHPT1 RPS19 PARP14 H3-3B GABARAPL2 EFHD2 CEBPD TXN HVCN1 DUSP1 TTN MSN PITPNB EWSR1 PRDM1 PPP1R15A HNRNPK RTCB WARS1 SDC1 GYPC KTN1 RPL22 PSMB1 SLC2A3 SNX2 ITGB2 RIPK2 LBH MAT2A CALU OGA CDC42 BCL10 CCDC50 RPL10A PTPN6 SLC20A1 GSN HTRA2 SAFB2 TSSC4 PNN EMD HSPD1 RAB9A STRAP DOCK8 RPS19BP1 CREBRF CHPT1 SFT2D1 CD58 SEMA7A EVI2B MPHOSPH10 RSBN1L RPS25 IMP4 ETF1 YME1L1 FMNL1 KDELR1 CCR7 FAM107B LRIF1 RSRP1 CD69 COPA DDOST RHOG EPS15 RPL36 PAIP2 IFRD1 PPP1R14B SMAP2 RPS20 TRAF4 ZBP1 H4C3 SLC38A10 SPAG4 EMB TSC22D3 NACA SLC38A1 SEC24D KDELR2 RPS21 EIF6 RPL11 SMARCC1 CD86 BBLN CRELD2 SH3BGRL ANXA1 CD79A GLRX3 FYTTD1 COPE NR4A3 ATP13A3 FCRL5 SELENOM JAK1 MT-ND4L TRIR HP1BP3 RPL41 TM2D3 GLA HSPA13 PKIG PRELID1 CYTIP HSBP1 NOP16 RPS18 SDF2L1 ZNF593 DNAJC7 FOSB SNRPE CHPF BTF3 ACTR3 VMP1 MGAT1 SLC9B2 RPS15A MAP3K8 GOLGB1 NFAT5 IDI1 CD82 JMJD6 RNH1 C6orf62 GPR183 AIF1 NUP62 RSAD2 BTG3 SLC38A2 MT-CO2 STK4 RRP7A PAG1 ARRDC3 CACYBP NOC3L BCL2 HSH2D PPA1 TCP1 YBX1 PDLIM1 RBPJ DDIT4 RSRC2 NOP10 SEC62 LDHA IARS1 CDV3 FAU CD40 WDR26 RPL27 RPL18A SERPINB9 LY9 CHORDC1 EAF2 PRDX2 TUT4 MBOAT7 CSNK1G3 RPL39 RHOB DNAJC2 FCRL3 ECE1 RIOK1 TMED9 PAFAH1B1 PPP1CB FOS SH3BP5 NIPA2 IRAG2 SRSF9 PNPLA8 RHEB USPL1 PHB1 CD70 CDK4 RPL13A PRKAR1A LARP1 PARK7 DNAJC3 RPL3 RPL38 CLK1 MT-ND3 ID3 LYL1 CUL3 TSEN34 PPP1R10 RNASEK RILPL2 SAFB S100A6 PSMB3 TRMT10C NDFIP1 FKBP4 MT-ND1 S100A10 IGFBP7 LMO4 TXNDC15 FBXW11 PTP4A2 RPL28 CCL3 ANXA6 CD55 RPL7L1 GSTP1 MIDN SEC61G ARHGDIB MICOS10 CASP4 PNRC1 MAP3K1 EIF4A2 RCSD1 HNRNPM STAT1 NDUFV2 CITED2 TIPARP PTGES3 HLA-C RNMT ANKRD12 RHOH TNIP2 ADRM1 HNRNPD ACTB H1-2 NPC2 TPI1 GADD45A CTSZ HEXIM1 ATP6V0B TMEM147 ANP32B SRI ABCF1 IL10RA FCMR CCDC12 XRCC5 BACH1 NUFIP2 BNIP3L DDIT3 TGFB1 YPEL5 CD48 ASXL1 IFI44 ABI1 MRPS6 CALM1 SP140 ZNF292 SETD5 NOPCHAP1 RBM6 USP15 CCNI COX17 SYAP1 TRAPPC4 AGO2 XPO1 SRSF4 C1QBP JADE2 TCF4 COXFA4 KLHL24 GAS6 YARS1 GPBP1 XBP1 MALT1 WTAP ATP1B3 RBM17 RAPGEF1 DNAJB4 DCTPP1 DHX9 CHMP1B HSPA9 SMCHD1 RPL8 NAP1L1 CHCHD2 SELENOT LAX1 SLIRP RPS2 JPT1 RPL6 HNRNPA1 CXCL2 PIM1 REX1BD ZNF106 KYNU RASSF5 TAF1D MOB4
Column: 41467_2022_35209_MOESM13_ESM.xlsx-dermis-Unnamed_7
Caption: expression of CD38, IGHG4, and IGHG142 (Fig. 6c, d, h, i and Supplementary Data **10**)  Supplementary Data 10

Genes (1470): HLA-B TCP1 SIVA1 PIM3 FANCI EMP3 TMEM109 KRT10 NDC80 CLIC1 GLRX IL21R MDFIC GTSE1 SLC38A1 ASXL1 CYC1 ZRANB2 CPM SMC2 LY75 NDUFC1 TNF DNPH1 COX5A NUF2 DNAJC7 PSMB8 EIF3D TUBB4B DDOST H1-5 GZMM PHF20 KPNA2 ZNRF2 BRCA2 SNRPE BOLA3 ATP5MC2 MYH9 CXCL13 IRF4 CD2 SON METTL9 AKR1A1 PAK2 TAB2 PTPN7 ZNF267 CD5 VAPA CLTA ARID5B RNF213 DYNLT1 GNG2 H1-3 MRPS26 C12orf75 EXOSC8 LMNB1 MRPS6 CEMIP2 CDK1 ETV7 ZNF207 PRP4K PSMB7 DNAJB9 ST13 BAZ1B ENO1 SAT1 CALM1 SRP14 HINT1 IL2RG TNFRSF1B DNAJA2 CNTRL SAR1A MRPS18C PPP1R10 ATF7IP RAB8B SELENOH RPS28 SNAP23 PPA1 NCAPD3 RPL3 AMD1 CCT3 PTPN1 RNPS1 KDSR RPL38 TMEM14C COTL1 SUB1 OST4 BCLAF1 HRAS RPL9 SMARCB1 G3BP2 PRDX1 EML4 MAGOHB PSMD1 SELENOW COX20 JUND RPS14 MRPL16 BBLN TOR1AIP2 MT1E PSMA7 GNB2 ZFP36L1 RPS17 TYMP MRPL4 CMIP GLA PKIA RPL30 CD8B LSP1 RRM2 UBE2A CCR6 ABHD3 PRELID1 XRCC5 MT-CYB BRK1 KIF22 ATP5MC1 TIMM10 IDI1 PRC1 PHPT1 PKM DPP7 NOP53 BACH1 TMSB4X EIF3J CISD2 HNRNPD RPS5 EIF6 MT-ND4L C9orf78 ARHGAP45 FAM177A1 NOP10 FEN1 CTSW SNRPG CD63 IER3 STMN1 MND1 PLCG2 BHLHE40 UNC119 PPIH ELF1 TNFRSF4 H2AZ2 PSMD13 MYL6 JUNB RPS4X CENPK GRSF1 ANP32E PRF1 KRAS MRFAP1 YBX1 TIMM13 P2RY10 DNAJA1 MRPL18 OAS1 RHOB MIS18BP1 LAPTM4A MBP CALR STOML2 RPS2 PSMC6 CRIP1 B2M PRDM1 CEBPB CENPW H2AZ1 PLEKHO1 EIF1 SRRT NUDC HLA-C ICAM3 ACOT9 LITAF CHMP2A RSL24D1 PGAP1 HMGN3 FAS CCDC141 MDH2 MYC PSMA1 U2SURP EXOSC9 LRIF1 RPS21 H1-10 GPSM3 MALT1 RPS20 RAB9A PPP1R2 PIK3R1 SKP1 TACC3 ICOS IFIH1 ACTG1 RAB2A PPP1R15A STARD7 ACTB PCLAF GAPDH ALYREF ITK COMMD3 BIRC5 GINS2 PLIN2 CCL3L1 OXNAD1 ANKRD11 BTG2 ANP32B POLR2A GET3 DDB2 EFHD2 GBP4 BRI3 IMPDH2 STIP1 CD99 LY9 ATP1B3 PMVK PNN NSUN6 NFATC2IP GUK1 ZWINT ARL4A PSMA4 HSP90B1 ATP13A3 ANKRD28 SPOCK2 CASP1 NDUFB1 RBBP7 KNL1 LSM7 TPI1 TIGIT CKS2 ATP6V0E1 COMMD7 VMA21 ATF3 PSMC5 RAB11A DDX39A RPA3 LMNA NONO UBE2S PDCD5 PHTF2 CCDC6 RIF1 CCDC12 HIVEP1 PER1 WSB1 TXNDC17 AKNA HMGN1 RRM1 DCXR IFI27 LIMS1 MANF TFDP1 SUMO2 ADAR SEC11C BUD23 IGFLR1 CD69 FLNA ARAP2 PFDN5 SQSTM1 LAYN TRIM28 XCL1 ASPM RAC2 SAP30 RPS26 NUBP2 C1QBP TMEM123 HNRNPA2B1 SPEN FUBP1 HLA-DQA1 POP7 PERP TNFAIP3 MRPL11 ID2 E2F1 RPS3 TMUB1 COX17 UBE2C MICOS10 HBS1L CLEC2D KRT5 BRD2 SH2D2A SGTB CENPM APBB1IP EIF2AK2 DUSP2 NDUFS6 EEF1E1 PTPN22 DYNC1I2 EPSTI1 MT-CO3 ASH1L SPATS2L SGK1 RPL11 TCTN3 ITM2C IFI35 MFHAS1 TEDC1 NANS NAP1L1 MT-ND4 NR3C1 PSMB3 PHACTR2 IL12RB2 VPS29 MRPL17 FNBP4 TMEM160 TSPO IFI27L2 HAVCR2 DNAJB4 UBE2Z TRAF1 BCL11B CARD16 LUC7L3 SELENOK ATP5F1A ETFB PSMD14 PTGER4 CD27 RAB10 TNFSF10 GOLGA4 SRM UBE2K MZT2A CENPX KMT2A ATP6V1G1 COMT NDUFA7 STAG1 CNST RCC2 PSMD11 SH2D1A KLRB1 NOP56 CCNI NXT1 CDV3 ZEB1 EIF3E RPL19 SIT1 DDX46 GGCT COMMD4 SLA2 FIBP MRPL27 NCOR2 TMED9 SUMO1 PSMG1 PSMD7 B4GALT1 CCNG1 RPS7 RPS27A SLC3A2 NDUFA11 RAB27A RSRP1 RRP7A NT5C3A PSMB5 HLA-DRB1 CITED2 JAML NDUFB3 BTG3 YBX3 PTPRJ IKZF3 CD74 RALGAPA1 TXNRD1 MRPS12 ARL6IP4 ATOX1 NDUFAB1 GPR183 UBC RAD51AP1 CTSZ COA6 RGS1 CCNH IFI44L WEE1 MAD2L1 TMEM208 TIPARP NDUFB11 VSIR TXNDC11 HLA-DPB1 SKAP1 NOL7 INSIG1 ZC3H7A NR4A1 RASGEF1B CUTA CDK4 HSPE1 MT-CO1 SRSF5 TNFSF9 VIM TRAPPC1 SNX9 UBE2M MCM5 SLIRP LIG1 PGK1 GSTP1 RNF19A NME3 PUF60 PRDX4 RANBP1 PRDM2 BDP1 GZMB YME1L1 CTCF LSM3 EIF4A3 LRRFIP2 CD7 S100A11 MTSS1 MCM4 MEAF6 CLDND1 CD48 CCDC124 ZC3H12D TAPBP PRKDC SRP9 ATP5PF IKZF2 APOBEC3G OTULIN SRRM2 KATNBL1 SSRP1 GOLGB1 TMEM50A POLR3K TNFRSF9 CAMK4 LAG3 ANXA1 TRIM69 HLA-DQB1 GEM UBE2D3 RAB33A GNA13 ATP5MF SARAF TUBA4A COX6B1 CDCA4 RPS13 UGP2 YEATS4 DCTPP1 KIF11 CSF1 SARNP ARPP19 NSMCE3 DDX17 DEK RORA H4C3 SH3BGRL SNRPF SCAMP2 NOP58 PRDX3 DDX39B TAF15 ETS1 UHRF2 RPL13A SURF4 H1-4 NKTR RBM17 EIF2S2 CHURC1 PEBP1 MT-ATP6 HSPA1B APOBEC3C RPL35 PAXX REL CKS1B RPL14 FAM107B SELL NAP1L4 IL2RB AHR TUBA1B GCNT1 ISCU GRB2 B3GNT2 DUSP10 EZH2 TRAF3 SDF2L1 SAMSN1 SRGN LRBA AGFG1 FOSL2 SOD1 JAK1 GZMH PSMC1 KRT14 COX8A PSMA2 SERTAD1 XPO1 BCL2 PPP4R2 MSN CD81 JMY DDIT4 RFC2 JADE2 TOMM6 HADHA IFNG RBPJ RPS27L MRPS21 RPL22 MRPS7 KIF20B ZNF706 SNRNP70 EMC6 AKAP9 LGALS3 GALM HLA-A CDT1 FKBP4 RAB5IF CCNB1IP1 MAGEH1 NBL1 VASP RAP1A FYN IFITM1 GABARAPL2 EWSR1 RPL39 SBDS NENF RNF145 NCAPH2 ITGB3BP RHOG POLR2K ZBTB32 BATF CHST7 PIEZO1 SYTL3 AAK1 SIAH2 SERP1 SLC6A6 TAGAP SFPQ MRPL12 SEC62 HLA-DPA1 LYST RTKN2 PSIP1 GSPT1 RGCC CCT6A CCL3 PFDN2 FKBP5 KPNB1 GTF2A2 PIM2 PTMA MRPS23 MAP3K8 TM2D3 WASF2 DNAJA4 CNIH1 CSGALNACT2 CCL4L2 HERPUD1 FNDC3B CD53 RUNX3 SOCS1 NME2 GNG5 TNFAIP8 JMJD1C MRPS24 DUSP5 SLC25A5 LSM10 MAPK1IP1L RPL18 KRT1 SATB1 PAIP2 CENPH TLE5 NFE2L2 CSK MAD2L2 GZMA VPS13C PIN1 TNFRSF18 RASGRP1 CYTIP PBXIP1 BPTF CAST DR1 DNAJB1 SFT2D1 YWHAG RHEB TNFRSF14 ANAPC16 DNMT1 TUBA1C AKIRIN2 EIF4A1 RNASEH2C H1-2 MACROH2A1 BCL2L11 PSMB2 STK17A HNRNPM PARK7 TRAT1 SMS TGIF1 RILPL2 MTHFD2 WDR1 DESI1 TTC39C RPL12 CDKN3 PDCD1 CD79B CD3D AHI1 RPL32 ERH GADD45B CXCR6 RPL8 PHF19 HLA-E NPM1 CD40LG ADGRE5 CTNNAL1 ZFAND5 CD247 DTYMK MT-CO2 CREM LTAP1 SNX3 CCDC85B LAIR2 CD82 ARPC5 RPS3A KLRK1 MAP1LC3B MAF PTMS ILF3 BANF1 SMC4 UBALD2 RPS27 YPEL5 LAP3 PDIA6 TLK1 RAB11FIP1 NCOA2 DNAJC1 CIAO2B PSMA6 RPL7A CMTM7 RPS18 CD70 CEP57 CST7 UQCR10 NKG7 ZNF331 PPP2R5A PPIF PDCL3 NCAPG MKI67 HSPD1 CBX5 CENPU CLK1 FRMD4B PSMB9 MT-ND2 UBE2B USP48 GABARAPL1 NHP2 CCL20 ATP6V1E1 ANKRD12 RNF187 PSMD4 CHMP5 IFITM3 TNFRSF25 NDUFA13 NDUFB8 IFI6 SMAP2 VCP RHOH JMJD6 ARPC1B HSP90AA1 DBI BIRC3 TTF2 ANAPC11 LMO4 HMGB1 SEPTIN7 SYTL2 SLC2A3 SLFN5 JUN TSPYL2 RPL13 POMP SERBP1 TMEM106C IER3IP1 PPP1R14B HNRNPR ANKRD10 H3-3B RPL26L1 PMAIP1 HSD17B10 CXCR4 CAPG FBL MT2A LBH SEPTIN6 SRSF7 NFIL3 HDIP1 ARL6IP1 N4BP2L2 POLR2I YTHDC1 RPA2 ZFP36 RAD21 RPLP1 PHF11 UQCRFS1 CLSPN S100A4 ANXA2 STX11 COX6C ARL6IP5 LSM2 CDR2 RFC4 LSM5 STAT1 SCAND1 AIMP1 MICOS13 TMEM243 IL6ST MACF1 UFD1 SSR3 DNAJC15 NME1 ZCRB1 GBP5 RAC1 SKA2 SNRNP25 CNOT6L NACA CD6 SAMD3 CLEC2B XBP1 CDC42SE2 NDUFC2 HIF1A MT-ND3 APLP2 PTPRC STAM SSBP1 TOPBP1 CBLB ATP5F1D NFKB1 CCT5 SLC38A2 UBE2D2 HERPUD2 CACYBP PSME2 SERPINB1 CHCHD2 COX5B SMAD7 NABP1 RPL24 RPS25 ATAD2 UBE2T COXFA4 RALY S100A10 LTB DDHD1 DYNC1H1 FTL MRPL32 GBP1 ALOX5AP GRAMD1A SAMD9 P4HB ATF4 VDAC1 PPP1CC HMGB2 VDAC3 PLEKHJ1 IER2 PSMA3 PSMC2 BZW1 TMEM107 PCM1 FUS VOPP1 RBBP8 ENTPD1 S100A6 ZDHHC12 HP1BP3 FAM111A CD320 NASP XCL2 GK HSPA5 ZEB2 NUDT21 CRTAM UCHL5 HELLS PRKCH MYL12A PABPC1 LY6E MRPL51 HLA-DRA PPP1CB ARGLU1 GADD45A EDF1 NR4A2 UCP2 SPAG9 TALDO1 FKBP1A SMC5 PIM1 IL32 AFTPH TFRC YWHAQ NUCKS1 EIF3H RPL22L1 PARP14 RGS16 ARHGDIB ID3 PDE4B BLOC1S1 LAMTOR5 ATP5PO CD8A CHN1 TAF7 ZNF292 STING1 ISCA1 KHSRP RFTN1 MRPL57 ITM2A ELOB BCAS2 OPTN TIAM1 PA2G4 NDUFV2 NUP62 HSPB1 DUSP4 NUFIP2 SQOR PARP1 RAP1B ATP5IF1 PLSCR1 SLC20A1 ZFP36L2 RPL18A UQCRC2 ADGRG1 ZFAND2A PPP1CA INPP5F CHEK1 RPSA RPS12 RYBP MCM7 NDUFV1 RPL36 NDUFB7 H2AJ FOXP3 SNU13 NINJ1 CSF2 TOMM5 IDH2 IER5 NFKBIA PDCD6 NUDCD2 CFLAR SNRPD1 SEMA4D CMTM6 SYAP1 KLF6 SAR1B RANBP9 GTF3C6 NCK2 GLUL DUSP16 SNRPD2 DDIT3 SOX4 GLCCI1 SH3KBP1 SUZ12 CCL4 TPM3 GPX4 TNIP1 H2AC20 SUPT16H CCDC50 NAA38 TMEM258 VPS37B RPL35A MT-ND5 RBMX TOP2A METRNL DGKE CYCS PRDX6 ARPC5L FAM53B SEC11A YIPF6 RAB1B HNRNPLL RPL21 MCM6 LRRC8C EZR PRDX2 RPS6 SYNCRIP RPL26 RDH10 FXYD5 HERC5 IRF1 GLS SMC3 BACC1 PHF6 GPR174 MAZ RPL10 MYDGF HAT1 EVL PSMD3 SOCS3 OAZ1 PDE4D GBP2 KLRD1 RPL41 JARID2 CDKN1A IL2RA FTH1 JOSD1 TANK JPT1 NUDT1 CALM3 IFI16 NAA50 CCDC167 PSMA5 NSD2 MASTL HINT2 TRIM22 CFL1 SNRPA1 HSP90AB1 GRK2 HTATIP2 CYSTM1 IFT25 LIMA1 DUSP1 ADRM1 CYB5A IMMT NDFIP1 HLA-DRB5 ATXN1 TGFB1 PGP GIMAP7 UBA52 SYNGR2 GMNN ORC6 PDAP1 OASL BRCA1 AHNAK SYPL1 EEF1A1 ARHGEF1 MORC3 MZT2B SESN3 CAP1 MIF GADD45GIP1 CD83 HLA-F MAP3K1 TK1 TUBB2A IPCEF1 LSM4 PRNP TSHZ2 RNASET2 PHLDA2 RANGAP1 CTSD MBIP C6orf62 HPRT1 IFI44 CHST12 UQCRC1 AURKAIP1 TUT4 FURIN TPT1 NDUFA12 PARP8 DMKN PSMB10 CD96 LGALS1 SFN FAU NMB RPLP0 ACSL4 UTRN GTF2B CORO1B MBNL1 FAM174C HEXIM1 ETNK1 CD3G INTS6 UBE2N CDC42SE1 LMF2 GSTO1 NFKBIZ TIMP1 TMPO NDUFS8 BARD1 OGA ANXA5 TPX2 COX7A2 SEC14L1 DDX3X SH3BGRL3 CHD2 TXN YWHAB RPL5 TCF25 AIP RPLP2 TSC22D3 CSNK1G3 OGT CYRIB FOS EID1 BMAL1 EIF3K CCT4 MSI2 FOXO1 USP47 CD4 HSPA4 PTTG1 ZNF644 RFC1 LEPROTL1 PPP2R1A GABPB1 STAT5B RHBDD2 PSMB1 IFITM2 SUGT1 MRPS11 SPCS1 USP1 DUT CDK2AP2 GIMAP4 ATRX CCND2 FAM3C RNF7 SYNE2 LNPEP RPS15A SMARCA2 DYNLRB1 CKAP2 USP12 ODC1 PPM1K MYL12B RPS23 SEPHS2 GNA15 CCL5 CTSS GNLY LMAN1 SNRPD3 CHORDC1 PAG1 TOX BNIP3L SSNA1 MX1 PLAAT4 LAT CKLF CCDC107 TYMS GATA3 TXLNA SDF4 RBMS1 CLNS1A KTN1 VRK1 CD28 TRAPPC5 SIK3 MAN1A2 ATP5ME H2AX ZNRF1 SLC75A1 APRT SLC5A3 DHFR RNASEH2B MCL1 HCST CTSC PAFAH1B3 SNRPA EIF1AX SMARCE1 AURKB CCR7 GADD45G RABL6 RPL34 PSMB6 HMGN2 DCP2 HNRNPA3 PBX4 NCOA3 MT-ND1 RBX1 PGAM1 VMP1 IKZF1 HNRNPF HNRNPAB UQCRQ BTG1 DNAJC9 FBXW5 LSM6 FOXP1 PPM1G MCM3 TBC1D4 MDH1 CASK PSMC3 PFN1 CEP55 ATP5MC3 NCOA7 CCT8 KHDRBS1 MOB4 SNRPB CORO1A MRPL52 SRSF10 RTCB SLC25A3 CD55 RPS29 EMC7 XRN1 EMD MELK SRSF3 KDM2A PPIA PHB1 ACYP1 PNKD COX7A2L SERPINB9 EEF1B2 AP2S1 MBD2 BST2 SLC7A5 PBRM1 CASP4 SET TUBB LDHB ATAD5 TTF1 TNIP2 UQCC2 ASF1B HOPX SDCBP SMC1A ISG20 RNF114 CDK6 NSF CENPF AHSA1 CCNA2 ANKRD36C COPE CD58 NAMPT RPS10 NUSAP1 DOK2 FDPS OFD1 PCNA ZBTB38 PPP1R15B NSD3 PSMD8 CARHSP1 FABP5 RTRAF MYCBP2 PELI1 SAE1 ANXA7 SGMS1 DAPP1 HIBCH ACOT7 CISD3 RAN RALA NEDD9 IL7R MT-ATP8 IFI27L1 CTLA4 PTGES3 STAT5A RBBP4 RPL37 UPF3A
Column: 41467_2022_35209_MOESM12_ESM.xlsx-epidermis-Unnamed_7
Caption: dermal T_SC5, which are identical to the previously reported T-SC4 in PBMCs of lupus patients**9**  Supplementary Data 9

Paper: PMC9722937 (part 1 of 3)
